Paper: PMC5432191
Gene lists read by software from the paper's tables and supplementary files (Rummagene). Names were converted to human gene symbols, whatever the organism studied; row order is not kept.

Column: pcbi.1005502.s010.xlsx-S10_Table_new3-Unnamed_1
Caption: kinase (263 (78.74%) vs. 2,761 (61.66%), p-value<1E-5), and have slightly higher functional sharing scores (**S7A–S7C Fig**)  Example of phosphosite pairs of presumed “negative correlation”.The list includes one example of known cross-talk where phosphorylation at one site inhibit the phosphorylation at the other (CDC25). It also includes 35 hetero-functional pairs within proteins with either site carrying out distinct functions under different conditions.(XLSX)  Click here for additional data file
Genes (20): YAP1, BRAF, LYN, PRKCD, CDC25C, RAF1, PTK6, ZAP70, CDK1, MAP2K2, MET, INSR, PRDX1, MAP2K4, ARHGAP35, ERBB2, MAP2K1, GSK3A, SRC, SIRT2

Column: pcbi.1005502.s005.xlsx-Sheet1-The_positive_and_negative_set_of_phosphosite_pairs
Caption: pairs to form the positive set, and used hetero-functional pairs as the negative set (**S2 Table**)  Application of co-occurrence test to the known positive and negative sets.The positive set is comprised of 397 known cross-talk or homo-functional pairs; the negative set is comprised of 35 hetero-functional pairs. For each pair of phosphosite, it shows the contingency table summarizing their joint modification status and one-sided FET p-value.(XLSX)  Click here for additional data file
Genes (160): CSNK1E, FXYD1, RAP1GAP, TYK2, SMAD3, HDAC1, ATF2, GSK3A, ATM, YAP1, MST1R, PRDX1, PAK1, LMNA, ZAP70, FGFR1, MARK3, RPS6KA4, EGFR, AKT1, MARK2, PDHA1, PRKCQ, PDCD4, CASP8, CD19, HSP90AB1, MAP2K1, IRS1, RPS6KA6, TP53, MDM2, ACP1, PTK6, MAP2K2, FZR1, PLEK, PRKD2, GYS1, CSF1R, STMN1, MTOR, PTPN6, MAP2K3, MAPK14, EPHA2, HSF1, CXCR4, CHEK1, FOXO3, ABL1, MAPK3, RET, RB1, CDK2, STAT1, ARHGEF6, ARHGAP35, MCM4, UVRAG, ERBB2, ESPL1, PTPN11, ATR, IKBKG, RAF1, TCF3, IGF1R, DHCR24, PAK2, BTK, KDR, CTNNB1, SSH1, PIK3R1, NFKB1, SMAD1, ARAF, PRKCD, RPS6KA3, CDC25B, NIFK, GTF2F1, MAP2K4, DDR1, EIF4EBP1, SIRT2, ETS1, OXSR1, WWTR1, MAPK8, AKAP12, MET, MCM2, PTK2, LYN, DAP, KIF2C, SRC, MAX, RPS6KA1, SIRT1, GSTP1, NTRK1, SLC6A4, TOP2A, VAV1, RUNX1, PGAM1, RPS6KA5, GAB2, SLK, STK4, PRKD3, NFKBIA, JUNB, INCENP, CEP55, PLCG2, PKN2, MAPKAPK2, SMAD2, RCAN1, LCK, CDK1, STK39, ULK1, KIT, ITGB3, PRKCA, SLC9A1, BRAF, AKT2, CDC25C, PLA2G4A, MERTK, HDAC5, CAV2, TSC2, MAPK1, RPS6KB1, HSPB1, RRN3, RPS6KB2, LAT, RSF1, SLC12A2, SYK, PRKD1, ATG4B, INSR, SMN2, LDHA, PTGES3, MAF1, PIKFYVE, MAP2K6, HDAC2, JUN, EPHA3

Column: pcbi.1005502.s003.txt--gene1_name
Caption: control pairs by p-value no less than 0.5. A total of 3,610 co-occurring pairs (**S3 Dataset**)  Phosphosite pairs between interacting proteins that show co-occurring phosphorylation status.The CCSB PPI database is used to define interacting proteins. The data file contains co-occurring phosphosite pairs identified by FET p-value <1E-4 in the union of two sets. For each pair, its contingency table and one-side FET p-value is shown.(TXT)  Click here for additional data file
Genes (603): ARHGEF15, CAPN7, TPM3, CFL2, DDX6, FOS, EEF1G, TRIP10, RHOC, SUV39H1, PIK3R3, CDC42, CLK3, BMI1, SET, CFAP206, CDC27, PRKAA1, CBX8, MAP3K3, CNNM3, MAB21L2, COIL, MID1, RNPS1, ACTN3, AMOTL2, TNIP1, ZSCAN12, RBBP4, HNRNPF, YWHAG, PKP2, NDEL1, VPS52, PRKCI, PDCD6IP, CAVIN2, KRT5, TCHP, WDR7, MFAP1, STMN2, ZNRD2, PCBP1, PRDM14, PIN1, KRT6A, HSPA4, KAZN, NAB2, AGPS, ENTR1, ICA1, TACC3, PTBP1, EIF4ENIF1, ZMYM4, EDC3, FAM124A, RACK1, HOOK2, BNIP2, RBM10, CCNK, SEPTIN9, ACTB, CALM3, DR1, DCTD, BLZF1, BANP, DPYSL2, EWSR1, TRIP6, PDGFRB, IKZF1, FOSL2, PSMC3, ACTN2, DIP2A, LITAF, TFIP11, ALDOA, GNAI2, AKAP9, NCK2, RAB3IL1, TBC1D9B, MCM2, NEK6, BET1, CDK16, CHCHD3, GAGE2A, BMX, HNRNPM, BID, CCDC102B, HSPA2, QRICH1, EIF4A3, TNK2, SMARCE1, PSMA3, UBB, APPL1, PPIE, TRAPPC2L, IKZF3, WASF1, NFE2L2, NFIL3, TFG, TRIM37, PLP1, EIF3H, CSNK1D, PSMA6, FUCA2, PAK2, SEPTIN7, RBM3, EIF4A2, STX12, THAP1, PKP1, KTN1, TRIM23, PAF1, RPL23, TRIM21, VIM, TROAP, NME1, STK3, KANK2, PDZD11, PHF21A, CBLB, FOXO4, KRT4, NT5C2, SPG21, PPFIA1, HSBP1, BYSL, POLE2, FCHSD2, PPP1R12C, KRT13, MLH1, ANXA10, ITGB3BP, CPSF6, SRPK2, TYK2, SDC4, HEATR1, NDC80, EIF5, DMD, EIF4E, ZFYVE26, SRSF6, GTF3C1, DDX39A, JMJD6, DAB1, LGALS8, DRG1, POLM, INO80B, GRM2, ZYX, RCOR3, SNAP23, PHC2, EXOSC1, MOS, RALBP1, ALAS1, CCNH, MCRS1, WWP2, RBPMS, HSPA8, EIF3A, FMNL1, ERH, GINS2, MAPK6, USO1, RAD23A, PRPS2, RNF40, KPNA2, NOP2, TMSB4X, H3-3B, FBP1, ANXA11, AIMP2, DOCK2, CPSF4, KEAP1, SEPTIN6, EIF1AD, STAT3, MCM7, ETV6, OPTN, MUS81, CEP57, NUMA1, DUSP12, HMBOX1, EXOSC8, CDR2, SHFL, MAGOH, FLNA, ARHGAP32, TLE5, PHC1, TCF12, HDAC4, TSG101, CCDC33, TP53BP2, ABLIM3, ADPRH, PKM, CRX, STRN, TXNDC9, UBE3A, MAGED1, DOCK8, VAMP3, RING1, SMAD3, SCEL, MYOG, S100A14, BAZ2B, MAD2L1, CSTF2, SPRY1, SLC25A6, YES1, CEP72, RBMX, PRMT1, SYK, TPD52L2, WAC, JAKMIP2, HNRNPC, LZTS2, RGS20, WIPF1, RBM8A, PRKAA2, MAD1L1, FMR1, DTNBP1, ATP5F1A, MATR3, UBC, CLEC7A, REL, PPP1CC, KIF5B, DACH1, ATP5PO, VARS1, GYG1, UBL4A, FHL3, GPATCH2L, DNMT3A, TUBGCP4, SF3B4, PHF10, PLAA, ITGB5, PDLIM7, MCM5, RWDD2B, STAT5A, SLU7, DTNB, CIRBP, SH3GL1, TACC1, KRT15, PTPN23, WAS, ZBTB14, UBE2I, CDC42EP1, NGLY1, SNAP29, FARSA, DMTN, ATXN1, FXR2, CDC23, PSMC6, TFCP2, CDCA7L, CDA, GRB2, AGFG1, NUP155, RBM39, ROR2, RHOA, PSMD3, YJU2B, RAB4A, ACTN4, SQSTM1, TEAD4, SH3GLB1, TBC1D5, POLR1C, TNFAIP1, LDHA, LRRFIP1, EMD, SCAMP1, PTPN7, MID2, AP2B1, TPM1, SNRPC, TPP2, CASK, GOPC, YWHAE, PPP1R1B, FTH1, KPNA4, TNS2, PAK1, NPBWR2, CCNC, RUNX1T1, SNW1, YJU2, CLNS1A, SPAG5, KIAA0753, KIFC3, CAPN3, SDCBP, STAT1, SNRPA, EHMT2, HMG20A, PTK2, RPL9, PSMD9, BAG5, BARD1, ISCU, U2AF2, ZNF24, VASP, ELOA, RBM15, GLI1, PKP4, CFL1, SFN, HSP90AB1, NGDN, NUP62, HNRNPK, CIRSR, SNX1, TRAF2, ABHD16A, SKP1, ZBTB7A, HNRNPUL1, KPNA3, PIH1D1, POLB, PRKAB2, CTNNAL1, U2AF1, USP10, EEF1D, PDE4D, ABCF3, PIMREG, SAP30BP, DVL3, NUP50, GFAP, SNAPC3, NRBP1, TNXB, ENKD1, CARHSP1, DAZAP2, TFPT, SENP2, NEDD9, ARHGEF5, TOM1, DHPS, KRT6B, PPP1CB, NUCB1, PYGB, DAXX, FHL2, DEF6, GPKOW, STAM2, NRF1, ACYP2, LRCH1, SAT1, RPGR, PPIG, TUBA1B, ACTG1, MKRN3, ARIH2, VPS4B, MYO5B, LATS1, SUCLA2, CENPO, AHNAK, PRPF31, MBD3, SP100, BAG3, KRT2, BAG1, LMO2, FYN, AP1M1, LCP2, CEP55, VAPB, RAC1, MED18, PTS, GSE1, CDC16, CUL3, SSBP3, PUF60, KRT19, RUVBL1, USP5, TRAF4, MBIP, IQGAP1, DDX17, PAICS, RTN4, IL33R, DHX15, STAU1, SKIL, PTMA, ZRSR2, DBNL, PCBP2, PSTPIP1, TOX4, ADD1, KIAA1143, SNRPF, GATA2, CBX5, TSSC4, POM121, LAPTM5, FOSL1, SPDL1, CAMK2B, KPNA1, EPB41, CERT1, SERPINF1, IMPDH2, TNFAIP3, SEPTIN5, POU2F1, PRPS1, MEOX2, SGTA, LPXN, PPL, DYNLL1, ARAF, PDE4DIP, SUMO2, TP53BP1, ZNF446, KAT5, AQP1, ZSCAN21, SORBS3, PKN1, OGT, UTP25, POGZ, ATF2, ZNF175, PDCL, HGS, TRAFD1, LASP1, BLK, CD151, GORASP2, CPT1B, PSMC1, CDC42EP2, GLRX3, KDM1A, POLE3, APIP, SRSF11, ZNF148, NONO, SCNM1, EPS8, ASAP2, VAC14, NASP, BAG6, TAX1BP1, NFYA, CEP44, OIP5, RIN1, HMGB1, GEMIN7, SMN2, GNAI3, CHD2, KLHL42, TCP1, ARHGEF16, TBC1D23, PSMA1, SRSF7, BHLHE40, GOLGA2, SUMO1, LDB1, HSPD1, ACTN1, NMI, CSNK2A1, TCEA2, ZBTB16, ECPAS, KRT8, MAGEB4, NOL12, GOLGA1, THOP1, RECK, CCHCR1, SRSF2, MAX, HBS1L, STX4, ABI2, MTMR6, MIA2, ARMC1, CALCOCO2, RANBP3, WDFY3, PLEKHF2, KIF2A, TRIP13, MCM6, VAMP2, DYRK2, VCP, CDC5L, USP15, CLK2, NAA10, CCDC136, SALL2, RAD23B, NLK, SORBS2

Column: pcbi.1005502.s003.txt--gene2_name
Genes (751): TMSB4X, TNRC6A, TRIM36, NCKIPSD, IQCN, KCTD19, HNRNPR, PSMD2, RBM4B, TP53BP1, STX16, HYCC2, F11R, UBE3A, CEP44, AHCYL1, GKAP1, CCDC57, HDAC4, WASL, ZMYM4, CTNNBL1, CCDC172, TPM4, KCTD1, PRKG1, DCP1B, SNRPA, ITGB3BP, SEC24A, KHDC4, IQGAP3, ING5, UBASH3A, SSBP3, ZMIZ2, CRCP, RAB27B, MTFR2, NAALADL2, ISYNA1, LITAF, BCAR3, NAA50, DOCK8, TWIST2, GYS1, DDI1, ACOT7, USP25, CHRAC1, HMBOX1, KPNA2, CCDC102B, TENT2, ZNF175, KANSL1, MTMR9, DLGAP5, RTN3, SET, VAMP3, RING1, TBC1D16, GLYR1, MFAP1, GLYCTK, CLEC7A, CENPP, FXR2, SH2D2A, ZFYVE21, ABI2, UNC45A, GAB2, PLEKHA5, DRC12, ZNF572, PAK2, EIF4ENIF1, CFAP206, KRT13, COIL, RAD54B, RNF126, WDR62, TRAF2, AEBP2, KTI12, TDRD1, PSPC1, FIP1L1, CLK3, CCNJL, NASP, TFAP4, RBM6, TRIM32, MARK4, USP2, RALBP1, UTP3, CPNE2, BORCS6, BOLL, GNG12, ZNF24, SNRPD2, KLHL3, CCDC33, RBM3, POM121, DYRK2, KRT73, ARHGAP9, KLHL35, ZNF544, ARIH2, PRPF31, NDC80, HSD17B14, TSSC4, MOB1A, EHMT2, MCM10, SH3GLB1, BAG3, CLK4, ARRDC3, GOLGA2, MCM6, LCOR, RIC8A, CUTC, MAPRE3, KCTD9, CNTNAP2, MBD3, LTV1, RAB3IP, CTCF, ARHGAP32, TEKT4, SCEL, PLCB1, CTPS2, CDC42EP1, UBR7, JADE1, EIF4EBP1, RNF8, CFL1, CTTNBP2NL, PYGL, SSX2IP, STAM2, SPG21, EIF3G, ZBTB38, C1orf35, KRT6A, BAZ2B, MYH1, POMZP3, NOL9, TCEA2, BORCS5, PRKAG1, AMOT, SRSF2, FCHSD2, NFKBIA, SIRPA, HNRNPK, CBX5, SRPK2, LARP1B, TPP2, LPXN, SP2, CDR2, RASAL2, FOXP2, UBE3C, CBFA2T2, SAP30BP, TRAF1, EXOC7, BANP, TMSB10, TFG, NMI, SPATA2, KRT19, TEAD4, SARNP, KRT79, LENG8, ZNF250, IKZF3, RTN4IP1, CCNL1, EXOSC8, DTNB, OTULIN, SH3BP1, YES1, SZT2, ATOSB, RBM15, SREK1, RNF146, SPATA22, SNRPA1, DSTN, NEDD4L, RBM39, PSMB1, RUFY1, NIFK, AGTRAP, KEAP1, NPEPL1, CCAR1, ALDOC, AIMP2, USP20, SNF8, TRIM37, KIF24, CEP57, DALRD3, TSC22D4, HSPBP1, PCGF2, WBP11, SFR1, PTPRN, CCBE1, MAPKAPK5, NRF1, EXOSC5, U2AF2, KIAA1958, RECK, DVL3, AP1M2, RBMX, HSPB8, BEND7, PTPN6, RSRC2, ZBP1, BCL11A, H2AP, SMN2, KANK2, PLEKHH2, MTMR14, SCNM1, MOS, ENKD1, SORBS2, RAB41, BCAS3, GRAP2, ARFGAP1, JUNB, G3BP2, EDC3, GSE1, SH3GLB2, AMOTL2, ZBTB44, KDM1A, LATS1, JAGN1, BYSL, EIF3A, KIFC3, SOX5, LIMS2, PIKFYVE, DISP1, COL20A1, TRIM29, HDAC7, MTA1, CEP55, UBXN1, SH2D4A, NSFL1C, BCOR, PSTPIP1, ROCK1, CWF19L2, ZNF496, OSGIN1, ZBTB9, LUC7L2, RBM42, L3MBTL2, ZCCHC7, AP1M1, BAG6, HMG20A, SEC24C, DAAM2, SNAP29, SGF29, MAPRE1, U2AF1, PTPRH, SRRM1, GPATCH2L, CDC37L1, NEK6, PSMA3, MIA3, PKP4, CUL3, RITA1, CEP57L1, FBP2, PRPF38A, AEN, TMCC2, COMT, KRT71, SYT17, BLZF1, HGS, BHLHE40, PQBP1, OTUD4, PEF1, FUNDC1, DOCK2, IFT38, RTL8B, PKN1, ZFYVE19, CTNNAL1, KRT15, SH3KBP1, SORBS3, RBM8A, GORASP1, ANP32B, ACTN3, LGALSL, ABCF3, EPS8, PRDM14, LMO2, PDCD4, TPT1, BUD13, GCC1, GSTO2, SULT2B1, SNRPC, TASOR2, YTHDC1, A1CF, HNRNPF, XAB2, SPSB3, PSMC5, SP4, YJU2, FOS, LSM2, HOMEZ, CDC26, USP15, PSMA4, STAT3, FAM53C, MTFR1L, NDEL1, EIF3D, CALCOCO2, DMRT3, PTPN23, CSPP1, FAM50B, EDARADD, THAP7, TRIP6, VAMP2, OIP5, KPNA6, PSMA6, TNS2, VTI1B, LENG1, GRB2, PGBD1, PLEKHF2, VPS37C, ORC1, STX7, TSGA10, ZXDC, CDCA3, SCAF8, HNRNPLL, CXCL14, HNRNPUL1, LZTS2, SDCBP, TBP, CNNM3, UBE2E3, CCDC68, EIF1AD, SOCS3, MEMO1, NOC4L, PRKAA1, TBC1D23, ZBED4, ZC2HC1A, SPG7, MKRN3, CEP72, ARHGAP12, MAPK10, STAT1, ARFIP2, TOLLIP, NAV2, S100A16, SNRNP27, DPYSL3, DTX2, REPS1, TRIM23, VIM, PSMC6, FAM171A2, FRMD6, QRICH1, PHKB, WTAP, PDLIM7, UBE2I, SMAGP, SLMAP, SP100, KLC3, TBC1D15, DAZAP2, RUNDC3A, PPIG, DEF6, PPP1R16A, TFRC, ARK2N, C8orf33, ZBTB14, PEG10, CLASRP, HEATR1, PRPF40A, PELO, GEMIN6, RBM23, IKBIP, DDX21, MCM7, SF3B4, TFIP11, UBXN2B, ZFC3H1, GRAMD1C, TXLNA, KRT18, ZNF397, KLF3, MICALL2, GATAD2B, TP53BP2, PSMD5, AKAP9, TROAP, NUP50, TNFAIP1, ARHGAP26, EMD, ZC3H15, BET1, SPEG, PATL1, CHMP5, SAMD4A, MAPKBP1, POLE2, WAC, MBIP, TEX44, LIN37, ARMC7, RWDD2B, SF1, SEPTIN6, ATP5F1B, APIP, MAPK1IP1L, RBPMS, RPGRIP1, H3-5, MID2, BCCIP, BAIAP2, MYEF2, GORASP2, NONO, RBM15B, TFCP2, H3C12, SPDL1, PIK3R2, GPSM1, RNF31, FAM114A1, ZSCAN21, KLC1, SPMIP6, NSD3, PSMD9, UPF2, BRME1, TRIP10, FOXO4, NGLY1, TFPT, RBM22, ARL6IP4, ASB7, RIPOR2, REL, FBXO28, TUBA3E, CHTOP, NOS1AP, GLRX3, POGZ, TBC1D22B, HNRNPC, NCK2, ECE1, KPNA3, IKZF1, SLX4, DCDC2B, TRAPPC2L, SYK, RNF115, ZNF34, RETREG3, DCP1A, APOBEC3C, KRT6C, STAC3, PHC3, VAMP5, RASD1, SFMBT1, SRSF7, SLU7, METTL13, DHX57, NUP62, MEOX2, MATR3, RAP2B, TRAF3IP3, AATF, PAXIP1, CFL2, STAMBP, RCOR3, MAD1L1, STX4, PRPSAP1, SNW1, ASPSCR1, LARP4B, AFF4, WBP1L, PPFIA1, CREB5, L3MBTL3, EPM2AIP1, HSPA8, RNF213, TRAF4, PSMB4, ODAD4, RUVBL2, STRBP, PARD6B, CCT2, PSMA1, PNKP, TCHP, CIAPIN1, POLE3, PDLIM5, RPP30, SREK1IP1, PRPS2, RNF214, SIRAL1, FAM184A, SEPTIN10, HNRNPM, VPS52, PLEKHG2, LASP1, MCMBP, SPRY2, GPKOW, ORC6, TANK, C11orf68, ZNF695, CEP76, KIFAP3, CDK18, SMAD3, AAGAB, SUV39H2, NAB2, EPC1, ZKSCAN7, TCF12, SUMO1, CUL5, JUP, CEP43, MED4, FAM117B, CINP, SGTA, CHCHD3, MKRN2, BRMS1L, SATB2, VCP, DIP2A, PPP1R18, UBE2O, RAD54L2, KAT5, WWP2, TRIM41, UBASH3B, RAD18, PBXIP1, HEXIM2, ASAP3, NOS3, SNIP1, SMG9, OPTN, R3HDM2, DDX17, CDCP1, MAGOHB, ARHGDIA, LEO1, TYK2, LDHB, MAD2L1BP, MAGED1, ZNF446, EPB41, SYTL4, CAP2, SEC31A, CCDC136, ZFYVE26, CBX8, CDC23, STK26, EFS, DUSP12, CCHCR1, MOB1B, KIAA1217, ZBTB43, PLAA, POLDIP3, HIPK1, DYNLT5, ATG9A, LYSMD1, STX12, STX6, MIS18A, CPSF7, RIPK1, EIF4EBP2, PRKAB2, SLX9, PHC2, SPAG5, RAB18, LCP2, BAHD1, ADAM33, BLTP2, TPX2, TRIP13, CCDC88C, ABI3, BCL2L13, TNIP1, GMCL1, BRMS1, ACTG1, ZRSR2, RNF20, PYGM, KBTBD7, VAC14, PAK5, THAP1, YAF2, CENPU, KPNA4, RNPS1, POLR1C, GINS4, SEMA4G, TIGD7, EXOC5, CDC73, SYT11, TAX1BP1, CDCA7L, ALKBH3, KLHL6, NYAP2, FAM110A, RBM17, STAMBPL1, PUF60
